Paper: PMC8722201 (part 4 of 4)
Gene lists read by software from the paper's tables and supplementary files (Rummagene). Names were converted to human gene symbols, whatever the organism studied; row order is not kept.

Column: 12920_2021_1143_MOESM9_ESM.xlsx-CDC-Unnamed_13
Genes (102): ABCA2, ADAMTS13, ADAMTSL2, AGPAT2, AJM1, ANAPC2, ARRDC1, BRD3, BRD3OS, C8G, CACFD1, CACNA1B, CAMSAP1, CARD9, CCDC183, CCDC187, CIMIP2A, CLIC3, COL5A1, CYSRT1, DBH, DIPK1B, DNLZ, DPH7, DPP7, EDF1, EGFL7, EHMT1, ENTPD2, ENTPD8, ENTR1, EXD3, FAM163B, FBXW5, FCN1, FCN2, FUT7, GLT6D1, GPSM1, GRIN1, INPP5E, KCNT1, LCN1, LCN10, LCN12, LCN15, LCN6, LCN8, LCN9, LCNL1, LHX3, LRRC26, MAMDC4, MAN1B1, MRPL41, MRPS2, MYMK, NACC2, NDOR1, NELFB, NOTCH1, NOXA1, NPDC1, NRARP, NSMF, OBP2A, OLFM1, PAEP, PAXX, PHPT1, PIERCE1, PMPCA, PNPLA7, PPP1R26, PTGDS, QSOX2, RABL6, RNF208, RNF224, RXRA, SAPCD2, SARDH, SEC16A, SLC2A6, SLC34A3, SNAPC4, SOHLH1, SSNA1, STPG3, TMEM141, TMEM203, TMEM210, TMEM250, TOR4A, TPRN, TRAF2, TUBB4B, UAP1L1, UBAC1, VAV2, WDR5, ZMYND19

Column: 12920_2021_1143_MOESM9_ESM.xlsx-CDC-Unnamed_14
Genes (18): ARF1, C1orf35, GJC2, GUK1, H2AC25, H2BC26, H3-4, IBA57, JMJD4, MRPL55, OBSCN, PRSS38, RNF187, SNAP47, TRIM11, TRIM17, WNT3A, WNT9A

Column: 12920_2021_1143_MOESM9_ESM.xlsx-CDC-Unnamed_15
Genes (25): ADSS1, AHNAK2, AKT1, ASPG, BRF1, BTBD6, C14orf180, CDCA4, CEP170B, CLBA1, CRIP1, CRIP2, GPR132, INF2, JAG2, KIF26A, MTA1, NUDT14, PACS2, PLD4, SIVA1, TEDC1, TEX22, TMEM179, ZBTB42

Column: 12920_2021_1143_MOESM9_ESM.xlsx-CDC-Unnamed_16
Genes (89): BRSK1, CACNG6, CACNG7, CACNG8, CCDC106, CDC42EP5, CNOT3, COX6B2, DNAAF3, EPN1, EPS8L1, FCAR, FIZ1, GARIN5B, GP6, HSPBP1, IL11, ISOC2, KIR2DL1, KIR2DL2, KIR2DL3, KIR2DL4, KIR2DS1, KIR2DS2, KIR2DS3, KIR2DS4, KIR2DS5, KIR3DL1, KIR3DL2, KIR3DL3, KIR3DS1, KMT5C, LAIR1, LAIR2, LENG1, LENG8, LENG9, LILRA1, LILRA2, LILRA4, LILRA5, LILRA6, LILRB1, LILRB2, LILRB3, LILRB4, LILRB5, MBOAT7, MYADM, NAT14, NCR1, NDUFA3, NLRP2, NLRP7, OSCAR, PPP1R12C, PPP6R1, PRKCG, PRPF31, PTPRH, RDH13, RPL28, RPS9, SBK2, SBK3, SHISA7, SSC5D, SYT5, TARM1, TFPT, TMC4, TMEM150B, TMEM190, TMEM238, TMEM86B, TNNI3, TNNT1, TSEN34, TTYH1, U2AF2, UBE2S, VSTM1, ZNF524, ZNF579, ZNF580, ZNF581, ZNF628, ZNF784, ZNF865

Column: 12920_2021_1143_MOESM9_ESM.xlsx-CDC-Unnamed_17
Genes (11): ANO1, CCND1, FGF19, FGF3, FGF4, IGHMBP2, LTO1, MRGPRD, MRGPRF, MYEOV, TPCN2

Column: 12920_2021_1143_MOESM9_ESM.xlsx-CDC-Unnamed_18
Genes (30): ACHE, ALKBH4, AP1S1, CLDN15, COL26A1, CUX1, EPHB4, FIS1, IFT22, LRWD1, MOGAT3, MUC12, MUC17, MUC3A, MYL10, NAT16, ORAI2, PLOD3, PRKRIP1, SERPINE1, SH2B2, SLC12A9, SPDYE6, SRRT, TRIM56, TRIP6, UFSP1, VGF, ZAN, ZNHIT1

Column: 12920_2021_1143_MOESM9_ESM.xlsx-CDC-Unnamed_19
Genes (17): ADRM1, CABLES2, COL9A3, GATA5, HRH3, LAMA5, MRGBP, MTG2, NTSR1, OGFR, OSBPL2, PSMA7, RBBP8NL, RPS21, SLCO4A1, SS18L1, TCFL5

Column: 12920_2021_1143_MOESM9_ESM.xlsx-CDC-Unnamed_20
Genes (91): ACAP3, ACOT7, ACTRT2, AGRN, AJAP1, ANKRD65, ARHGEF16, ATAD3A, ATAD3B, ATAD3C, AURKAIP1, B3GALT6, C1QTNF12, C1orf159, C1orf174, CALML6, CCDC27, CCNL2, CDK11A, CDK11B, CEP104, CFAP74, CHD5, CPTP, DFFB, DVL1, ESPN, FAAP20, FNDC10, GABRD, GNB1, GPR153, HES2, HES3, HES4, HES5, ICMT, INTS11, ISG15, KCNAB2, KLHL17, LRRC47, MEGF6, MIB2, MMEL1, MMP23B, MORN1, MRPL20, MXRA8, NADK, NOC2L, NPHP4, OR4F16, OR4F29, OR4F5, PANK4, PERM1, PEX10, PLCH2, PLEKHG5, PLEKHN1, PRDM16, PRKCZ, PRXL2B, PUSL1, RER1, RNF207, RNF223, RPL22, SAMD11, SCNN1D, SDF4, SKI, SLC35E2B, SMIM1, SSU72, TAS1R3, TMEM240, TMEM278, TMEM52, TNFRSF14, TNFRSF18, TNFRSF25, TNFRSF4, TP73, TPRG1L, TTC34, TTLL10, UBE2J2, VWA1, WRAP73

Column: 12920_2021_1143_MOESM9_ESM.xlsx-CDC-Unnamed_22
Genes (24): ACSF2, CACNA1G, CHAD, COL1A1, DLX3, DLX4, EME1, EPN3, FAM117A, ITGA3, KAT7, LRRC59, MRPL27, MYCBPAP, PDK2, PPP1R9B, RSAD1, SAMD14, SGCA, SLC35B1, SPATA20, TAC4, TMEM92, XYLT2

Column: 12920_2021_1143_MOESM9_ESM.xlsx-CDC-Unnamed_23
Genes (80): ABCG1, ADARB1, AGPAT3, AIRE, C21orf58, C2CD2, CBS, CFAP410, COL18A1, COL6A1, COL6A2, CRYAA, CSTB, DIP2A, DNMT3L, ERVH48-1, FTCD, GATD3, HSF2BP, ICOSLG, ITGB2, KRTAP10-1, KRTAP10-10, KRTAP10-11, KRTAP10-12, KRTAP10-2, KRTAP10-3, KRTAP10-4, KRTAP10-5, KRTAP10-6, KRTAP10-7, KRTAP10-8, KRTAP10-9, KRTAP12-1, KRTAP12-2, KRTAP12-3, KRTAP12-4, LOC102724428, LOC102724594, LOC102724652, LRRC3, LSS, MCM3AP, NDUFV3, PCBP3, PCNT, PDE9A, PDXK, PFKL, PKNOX1, POFUT2, PRDM15, PRMT2, PTTG1IP, PWP2, RIPK4, RRP1, RRP1B, RSPH1, S100B, SIK1, SLC19A1, SLC37A1, SLX9, SPATC1L, SUMO3, TFF1, TFF2, TFF3, TMPRSS3, TRAPPC10, TRPM2, TSPEAR, U2AF1, UBASH3A, UBE2G2, UMODL1, WDR4, YBEY, ZBTB21

Column: 12920_2021_1143_MOESM9_ESM.xlsx-CDC-Unnamed_24
Genes (38): ANKRD54, BAIAP2L2, C1QTNF6, C22orf23, CARD10, CDC42EP1, CIMIP4, CSNK1E, CYTH4, EIF3L, ELFN2, GALR3, GCAT, GGA1, H1-0, IL2RB, KCTD17, LGALS1, LGALS2, MAFF, MFNG, MICALL1, MPST, NOL12, PDXP, PICK1, PLA2G6, POLR2F, RAC2, SH3BP1, SLC16A8, SOX10, SSTR3, TMEM184B, TMPRSS6, TPTEP2-CSNK1E, TRIOBP, TST

Column: 12920_2021_1143_MOESM9_ESM.xlsx-CDC-Unnamed_25
Genes (114): ADAMTS2, ARL10, ATP6V0E1, B4GALT7, BNIP1, BOD1, BTNL3, BTNL8, BTNL9, C5orf47, CANX, CBY3, CDHR2, CLK4, CLTB, CNOT6, COL23A1, CPEB4, CPLX2, CREBRF, DBN1, DDX41, DOK3, DRD1, DUSP1, EFCAB9, EIF4E1B, ERGIC1, F12, FAF2, FAM153A, FAM193B, FBXW11, FGF18, FGFR4, FLT4, GFPT2, GMCL2, GPRIN1, GRK6, GRM6, HIGD2A, HK3, HNRNPAB, HNRNPH1, HRH2, KIAA1191, LMAN2, LTC4S, MAML1, MAPK9, MGAT1, MGAT4B, MRNIP, MSX2, MXD3, N4BP3, NEURL1B, NHP2, NKX2-5, NOP16, NPM1, NSD1, NSG2, OR2V1, OR2V2, OR2Y1, OR4F16, OR4F29, PDLIM7, PFN3, PHYKPL, PRELID1, PROP1, PRR7, RAB24, RACK1, RANBP17, RASGEF1C, RGS14, RMND5B, RNF130, RNF44, RPL26L1, RUFY1, SCGB3A1, SFXN1, SH3PXD2B, SIMC1, SLC34A1, SMIM23, SNCB, SQSTM1, STC2, STK10, TBC1D9B, THOC3, TLX3, TMED9, TRIM41, TRIM52, TRIM7, TSPAN17, UBTD2, UIMC1, UNC5A, ZFP2, ZFP62, ZNF346, ZNF354A, ZNF354B, ZNF354C, ZNF454, ZNF879

Column: 12920_2021_1143_MOESM9_ESM.xlsx-CDC-Unnamed_26
Genes (23): ABLIM2, ACOX3, AFAP1, BLOC1S4, CFAP184, CRMP1, EVC, GRPEL1, HTRA3, JAKMIP1, KIAA0232, MAN2B2, MRFAP1, MRFAP1L1, PPP2R2C, PSAPL1, S100P, SH3TC1, SORCS2, TADA2B, TBC1D14, TRMT44, WFS1

Column: 12920_2021_1143_MOESM9_ESM.xlsx-CDC-Unnamed_27
Genes (43): AACS, ADGRD1, ANHX, ANKLE2, BRI3BP, CHFR, DDX51, DHX37, EP400, FBRSL1, FZD10, GALNT9, GLT1D1, GOLGA3, LRCOL1, MMP17, NCOR2, NOC4L, P2RX2, PGAM5, PIWIL1, POLE, PUS1, PXMP2, RAN, RFLNA, RIMBP2, SCARB1, SFSWAP, SLC15A4, STX2, TMEM132B, TMEM132C, TMEM132D, UBC, ULK1, ZNF10, ZNF140, ZNF26, ZNF268, ZNF605, ZNF84, ZNF891

Column: 12920_2021_1143_MOESM9_ESM.xlsx-CDC-Unnamed_28
Genes (11): ACP1, ALKAL2, EIPR1, FAM110C, MYT1L, PXDN, SH3YL1, SNTG2, TMEM18, TPO, TRAPPC12

Column: 12920_2021_1143_MOESM9_ESM.xlsx-CDC-Unnamed_29
Genes (41): ACTR1B, ADRA2B, ANKRD23, ANKRD36, ANKRD36B, ANKRD36C, ANKRD39, ARID5A, ASTL, C2orf92, CIAO1, CNNM3, CNNM4, COX5B, DUSP2, EIF2AK3, FAHD2A, FAHD2B, FAM178B, FER1L5, GPAT2, ITPRIPL1, KANSL3, KCNIP3, LMAN2L, MAL, MRPS5, NCAPH, NEURL3, PROM2, RPIA, SEMA4C, SNRNP200, STARD7, TEKT4, TMEM127, TRIM43, TRIM43B, ZAP70, ZNF2, ZNF514

Column: 12920_2021_1143_MOESM9_ESM.xlsx-BLCA-1p34_2
Genes (6): BMP8B, CAP1, MFSD2A, MYCL, PPT1, TRIT1

Column: 12920_2021_1143_MOESM9_ESM.xlsx-BLCA-5p15_33
Genes (24): AHRR, BRD9, CCDC127, CEP72, CLPTM1L, EXOC3, IRX4, LPCAT1, LRRC14B, MRPL36, NDUFS6, NKD2, PDCD6, PLEKHG4B, SDHA, SLC12A7, SLC6A18, SLC6A19, SLC6A3, SLC9A3, TERT, TPPP, TRIP13, ZDHHC11

Column: 12920_2021_1143_MOESM9_ESM.xlsx-BLCA-17q23_3
Genes (179): AANAT, ABCA10, ABCA5, ABCA6, ABCA8, ABCA9, ACE, ACOX1, AMZ2, APOH, APPBP2, ARMC7, ARSG, ATP5PD, AXIN2, BCAS3, BPTF, BRIP1, BTBD17, C17orf58, CA4, CACNG1, CACNG4, CACNG5, CASKIN2, CCDC47, CD300A, CD300C, CD300E, CD300LB, CD300LD, CD300LF, CD79B, CDC42EP4, CDK3, CDR2L, CEP112, CEP95, CHCT1, CLTC, COG1, CPSF4L, CSH1, CSH2, CSHL1, CYB561, CYGB, DCAF7, DDX42, DDX5, DNAI2, EFCAB3, ERLN, ERN1, EVPL, EXOC7, FADS6, FAM20A, FBF1, FDXR, FOXJ1, FTSJ3, GALK1, GALR2, GGA3, GH1, GH2, GNA13, GPR142, GPRC5C, GRB2, GRIN2C, H3-3B, HEATR6, HELZ, HID1, ICAM2, INTS2, ITGB4, JMJD6, JPT1, KCNH6, KCNJ16, KCNJ2, KCTD2, KIF19, KPNA2, LIMD2, LLGL2, LRRC37A3, MAP2K6, MAP3K3, MED13, METTL23, METTL2A, MFSD11, MGAT5B, MIF4GD, MILR1, MRC2, MRPL38, MRPL58, MRPS7, MTNAP1, MXRA7, MYO15B, NACA2, NAT9, NHERF1, NOL11, NT5C, NUP85, OTOP2, OTOP3, PECAM1, PITPNC1, POLG2, PPM1D, PRCD, PRKAR1A, PRKCA, PRPSAP1, PRR29, PSMC5, PSMD12, PTRH2, QRICH2, RAB37, RECQL5, RGS9, RHBDF2, RNF157, RNFT1, RPL38, RPS6KB1, SAP30BP, SCN4A, SDK2, SLC16A5, SLC16A6, SLC25A19, SLC38A12, SLC39A11, SMARCD2, SMIM5, SMURF2, SOX9, SPHK1, SRP68, SRSF2, SSTR2, ST6GALNAC1, ST6GALNAC2, STRADA, SUMO2, TACO1, TANC2, TBX2, TBX4, TEN1, TEX2, TLK2, TMEM94, TRIM47, TRIM65, TSEN54, TTYH2, TUBD1, UBALD2, UBE2O, UNC13D, UNK, USH1G, USP32, VCF1, VMP1, WBP2, WIPI1, ZACN

Column: 12920_2021_1143_MOESM9_ESM.xlsx-BLCA-3q26_33
Genes (129): ABCC5, ABCF3, ACTL6A, ACTRT3, ADIPOQ, AHSG, ALG3, AP2M1, ATP11B, B3GNT5, BCHE, BCL6, C3orf70, CAMK2N2, CCDC39, CCDC50, CHRD, CLCN2, CLDN1, CLDN11, CLDN16, CRYGS, DCUN1D1, DGKG, DNAJB11, DNAJC19, DVL3, ECE2, ECT2, EHHADH, EIF2B5, EIF4A2, EIF4G1, EIF5A2, EPHB3, ETV5, FAM131A, FETUB, FNDC3B, FXR1, GHSR, GMNC, GNB4, GOLIM4, GPR160, HRG, HTR3C, HTR3D, HTR3E, IGF2BP2, IL1RAP, KCNMB2, KCNMB3, KLHL24, KLHL6, KNG1, LAMP3, LIPH, LPP, LRRC31, LRRC34, LRRIQ4, MAGEF1, MAP3K13, MAP6D1, MASP1, MCCC1, MCF2L2, MECOM, MFN1, MRPL47, MYNN, NAALADL2, NCEH1, NDUFB5, NLGN1, OSTN, P3H2, PARL, PDCD10, PEX5L, PHC3, PIK3CA, PLD1, POLR2H, PRKCI, PSMD2, PYDC2, RFC4, RPL22L1, RPL39L, RTP1, RTP2, RTP4, SAMD7, SEC62, SENP2, SERPINI1, SERPINI2, SI, SKIL, SLC2A2, SLC7A14, SLITRK3, SOX2, SPATA16, SST, ST6GAL1, TBCCD1, TBL1XR1, THPO, TMEM207, TMEM212, TMEM41A, TNFSF10, TNIK, TP63, TPRG1, TRA2B, TTC14, USP13, UTS2B, VPS8, VWA5B2, WDR49, YEATS2, ZBBX, ZMAT3, ZNF639

Column: 12920_2021_1143_MOESM9_ESM.xlsx-BLCA-1q21_3
Genes (8): ADAMTSL4, ARNT, CTSK, CTSS, ENSA, GOLPH3L, HORMAD1, MCL1

Column: 12920_2021_1143_MOESM9_ESM.xlsx-BLCA-12p12_1
Genes (5): DNAI7, ETFRF1, IRAG2, KRAS, LMNTD1

Column: 12920_2021_1143_MOESM9_ESM.xlsx-BLCA-16p11_2
Genes (15): ATP2A1, ATXN2L, CD19, EIF3C, EIF3CL, LAT, NFATC2IP, NPIPB8, NPIPB9, RABEP2, SH2B1, SPNS1, SULT1A1, SULT1A2, TUFM

Column: 12920_2021_1143_MOESM9_ESM.xlsx-BLCA-19q13_43
Genes (91): AURKC, BRSK1, CCDC106, COX6B2, DNAAF3, DUXA, EPN1, EPS8L1, FCAR, FIZ1, GALP, GARIN5B, GP6, HSPBP1, IL11, ISOC2, KIR2DL1, KIR2DL2, KIR2DL3, KIR2DL4, KIR2DS1, KIR2DS2, KIR2DS3, KIR2DS4, KIR2DS5, KIR3DL1, KIR3DL2, KIR3DL3, KIR3DS1, KMT5C, NAT14, NCR1, NLRP11, NLRP13, NLRP2, NLRP4, NLRP5, NLRP7, NLRP8, NLRP9, PEG3, PPP1R12C, PPP6R1, PTPRH, RDH13, RFPL4A, RFPL4AL1, RPL28, SBK2, SBK3, SHISA7, SMIM17, SSC5D, SYT5, TMEM150B, TMEM190, TMEM238, TMEM86B, TNNI3, TNNT1, TRAPPC2B, U2AF2, UBE2S, USP29, ZFP28, ZIM2, ZIM3, ZNF264, ZNF304, ZNF444, ZNF460, ZNF470, ZNF471, ZNF524, ZNF543, ZNF547, ZNF579, ZNF580, ZNF581, ZNF582, ZNF583, ZNF628, ZNF667, ZNF71, ZNF784, ZNF787, ZNF805, ZNF835, ZNF865, ZSCAN5A, ZSCAN5B

Column: 12920_2021_1143_MOESM9_ESM.xlsx-BLCA-11q22_2
Genes (7): MMP1, MMP10, MMP20, MMP27, MMP7, MMP8, TMEM123

Column: 12920_2021_1143_MOESM9_ESM.xlsx-BLCA-16q22_3
Genes (95): AARS1, ACD, AGRP, AP1G1, ATP6V0D1, ATXN1L, C16orf86, CALB2, CARMIL2, CDH1, CDH3, CENPT, CHST4, CHTF8, CLEC18A, CLEC18B, CLEC18C, CMTR2, COG4, COG8, CTCF, CTRL, CYB5B, DDX19A, DDX19B, DDX28, DHODH, DHX38, DPEP2, DPEP3, DUS2, EDC4, ENKD1, ESRP2, EXOSC6, FCSK, GFOD2, HAS3, HP, HPR, HSD11B2, HYDIN, IL34, IST1, KCTD19, LCAT, LRRC36, MARVELD3, MTSS2, NFAT5, NFATC3, NIP7, NOB1, NPIPB15, NQO1, NRN1L, NUTF2, PARD6A, PDF, PDPR, PHLPP2, PKD1L3, PLA2G15, PMFBP1, PRMT7, PSKH1, PSMB10, PSMD7, RANBP10, RIPOR1, SF3B3, SLC12A4, SLC7A6, SLC7A6OS, SMPD3, SNTB2, ST3GAL2, TANGO6, TAT, TERF2, THAP11, TMED6, TPPP3, TSNAXIP1, TXNL4B, UTP4, VAC14, VPS4A, WWP2, ZDHHC1, ZFHX3, ZFP90, ZNF19, ZNF23, ZNF821

Column: 12920_2021_1143_MOESM9_ESM.xlsx-BLCA-22q12_2
Genes (45): AP1B1, ASCC2, CABP7, CASTOR1, CCDC157, DUSP18, EMID1, EWSR1, GAL3ST1, GAS2L1, HORMAD2, INPP5J, KREMEN1, LIF, LIMK2, MORC2, MTFP1, MTMR3, NEFH, NF2, NIPSNAP1, OSBP2, OSM, PES1, PIK3IP1, PLA2G3, RASL10A, RFPL1, RHBDD3, RNF185, RNF215, SEC14L2, SEC14L3, SEC14L4, SEC14L6, SELENOM, SF3A1, SLC35E4, SMTN, TBC1D10A, TCN2, THOC5, TUG1, UQCR10, ZMAT5

Column: 12920_2021_1143_MOESM9_ESM.xlsx-BLCA-9p24_1
Genes (26): AK3, BRD10, CD274, CDC37L1, DMAC1, ERMP1, GLDC, GLIS3, IL33, INSL4, INSL6, JAK2, KDM4C, MLANA, PDCD1LG2, PLGRKT, PLPP6, RANBP6, RCL1, RIC1, RLN1, RLN2, SLC1A1, SPATA6L, TPD52L3, UHRF2

Column: 12920_2021_1143_MOESM9_ESM.xlsx-BLCA-17q11_2
Genes (8): ABHD15, ANKRD13B, CRYBA1, GIT1, MYO18A, NUFIP2, TAOK1, TP53I13

Column: 12920_2021_1143_MOESM9_ESM.xlsx-BLCA-1p12
Genes (58): ACP6, ANKRD34A, ANKRD35, BCL9, BOLA1, CD160, CHD1L, FCGR1A, FMO5, GJA5, GJA8, GPHRA, GPHRB, H2AC18, H2AC20, H2AC21, H2BC18, H2BC21, H3C13, H3C15, H4C14, HJV, HYDIN, ITGA10, LIX1L, NBPF10, NBPF11, NBPF12, NBPF14, NBPF15, NBPF20, NBPF8, NBPF9, NOTCH2, NUDT17, NUDT4B, PDE4DIP, PDZK1, PEX11B, PIAS3, POLR3C, POLR3GL, PPIAL4A, PPIAL4C, PPIAL4D, PPIAL4E, PPIAL4G, PRKAB2, RBM8A, RNF115, RUMY2, RUMY3, RUMY4, SEC22B, SRGAP2B, SRGAP2C, SV2A, TXNIP

Column: 12920_2021_1143_MOESM9_ESM.xlsx-BLCA-22q11_23
Genes (107): ADORA2A, AIFM3, ARVCF, BCR, C22orf15, C22orf39, CABIN1, CCDC116, CCDC188, CDC45, CHCHD10, CLDN5, CLTCL1, COMT, CRKL, CRYBB2, CRYBB3, DCAF5, DDT, DDTL, DERL3, DGCR2, DGCR6, DGCR6L, DGCR8, DRICH1, ESS2, GGT1, GGT5, GGTLC2, GNAZ, GNB1L, GP1BB, GRK3, GSC2, GSTT2, GSTT2B, GSTT4, GUCD1, HIC2, HIRA, IGLL1, IGLL5, KIAA1671, KLHL22, LHFPL7, LOC391322, LRRC74B, LRRC75B, LZTR1, MAPK1, MED15, MIF, MMP11, MRPL40, MYO18B, P2RX6, PI4KA, PIWIL3, PPIL2, PPM1F, PRAME, PRODH, RAB36, RANBP1, RGL4, RIMBP3, RIMBP3B, RIMBP3C, RSPH14, RTL10, RTN4R, SCARF2, SDF2L1, SERPIND1, SGSM1, SLC25A1, SLC2A11, SLC7A4, SMARCB1, SNAP29, SNRPD3, SPECC1L, SUSD2, TANGO2, TBX1, THAP7, TMEM191B, TMEM191C, TOP3B, TRMT2A, TSSK2, TUBA8, TXNRD2, UBE2L3, UFD1, UPB1, USP18, VPREB1, VPREB3, YDJC, YPEL1, ZDHHC8, ZNF280A, ZNF280B, ZNF70, ZNF74

Column: 12920_2021_1143_MOESM9_ESM.xlsx-KIRC-Unnamed_1
Genes (95): ADAMTS2, ARL10, ATP6V0E1, B4GALT7, BNIP1, BOD1, BTNL8, C5orf47, CANX, CBY3, CDHR2, CLK4, CLTB, CNOT6, COL23A1, CPEB4, CPLX2, CREBRF, DBN1, DDX41, DOK3, DRD1, DUSP1, EIF4E1B, ERGIC1, F12, FAF2, FAM153A, FAM193B, FGFR4, FLT4, GFPT2, GMCL2, GPRIN1, GRK6, GRM6, HIGD2A, HK3, HNRNPAB, HNRNPH1, HRH2, KIAA1191, LMAN2, LTC4S, MAML1, MAPK9, MGAT1, MGAT4B, MRNIP, MSX2, MXD3, N4BP3, NEURL1B, NHP2, NKX2-5, NOP16, NSD1, NSG2, OR2Y1, PDLIM7, PFN3, PHYKPL, PRELID1, PROP1, PRR7, RAB24, RASGEF1C, RGS14, RMND5B, RNF130, RNF44, RPL26L1, RUFY1, SCGB3A1, SFXN1, SH3PXD2B, SIMC1, SLC34A1, SNCB, SQSTM1, STC2, TBC1D9B, THOC3, TMED9, TSPAN17, UIMC1, UNC5A, ZFP2, ZFP62, ZNF346, ZNF354A, ZNF354B, ZNF354C, ZNF454, ZNF879

Column: 12920_2021_1143_MOESM9_ESM.xlsx-KIRC-Unnamed_2
Genes (7): GNB4, KCNMB2, KCNMB3, MFN1, PIK3CA, ZMAT3, ZNF639

Column: 12920_2021_1143_MOESM9_ESM.xlsx-KIRC-Unnamed_5
Genes (12): CNTN2, ETNK2, GOLT1A, KISS1, LRRN2, MDM4, NFASC, PIK3C2B, PLEKHA6, PPP1R15B, REN, SOX13

Column: 12920_2021_1143_MOESM9_ESM.xlsx-KIRC-Unnamed_6
Genes (543): ABL2, ACBD6, ACKR1, ACP6, ADAM15, ADAMTS4, ADAMTSL4, ADAR, ADCY10, AIM2, ALDH9A1, ANGPTL1, ANKRD34A, ANKRD35, ANKRD45, ANP32E, ANXA9, APCS, APH1A, APOA2, APOBEC4, AQP10, ARHGAP30, ARHGEF11, ARHGEF2, ARNT, ARPC5, ASH1L, ASTN1, ATF6, ATP1A2, ATP1A4, ATP1B1, ATP8B2, AXDND1, B4GALT3, BCAN, BCL9, BGLAP, BLZF1, BNIPL, BOLA1, BRINP2, C1orf105, C1orf21, C1orf226, C1orf54, C1orf56, C2CD4D, CA14, CACNA1E, CACYBP, CADM3, CASQ1, CCDC181, CCDC190, CCT3, CD160, CD1A, CD1B, CD1C, CD1D, CD1E, CD244, CD247, CD48, CD5L, CD84, CDC42SE1, CELF3, CENPL, CEP350, CERS2, CFAP126, CFAP141, CFAP45, CGN, CHD1L, CHRNB2, CHTOP, CIART, CKS1B, CLK2, COLGALT2, COP1, COPA, CRABP2, CRCT1, CREB3L4, CREG1, CRNN, CRP, CRTC2, CTSK, CTSS, DAP3, DARS2, DCAF6, DCAF8, DCST1, DCST2, DDR2, DEDD, DENND4B, DHX9, DNM3, DPM3, DPT, DUSP12, DUSP23, ECM1, EDEM3, EFNA1, EFNA3, EFNA4, ENSA, ENTREP3, ETV3, ETV3L, F11R, F5, FAM163A, FAM20B, FAM78B, FASLG, FCER1A, FCER1G, FCGR1A, FCGR2A, FCGR2B, FCGR2C, FCGR3A, FCGR3B, FCRL1, FCRL2, FCRL3, FCRL4, FCRL5, FCRL6, FCRLA, FCRLB, FDPS, FIRRM, FLAD1, FLG, FLG2, FMO1, FMO2, FMO3, FMO4, FMO5, GABPB2, GATAD2B, GBA1, GJA5, GJA8, GLMP, GLUL, GOLPH3L, GON4L, GORAB, GPA33, GPATCH4, GPHRA, GPHRB, GPR161, GPR52, H2AC18, H2AC20, H2AC21, H2BC18, H2BC21, H3C13, H3C15, H4C14, HAPLN2, HAX1, HCN3, HDGF, HJV, HMCN1, HORMAD1, HRNR, HSD17B7, HSPA6, HYDIN, IER5, IFI16, IGSF8, IGSF9, IL6R, ILDR2, ILF2, INSRR, INTS3, IQGAP3, ISG20L2, ITGA10, ITLN1, ITLN2, IVL, IVNS1ABP, JTB, KCNJ10, KCNJ9, KCNN3, KHDC4, KIAA0040, KIAA1614, KIFAP3, KIRREL1, KLHDC9, KLHL20, KPLCE, KPRP, KRTCAP2, LAMC1, LAMC2, LAMTOR2, LCE1A, LCE1B, LCE1C, LCE1D, LCE1E, LCE1F, LCE2A, LCE2B, LCE2C, LCE2D, LCE3A, LCE3B, LCE3C, LCE3D, LCE3E, LCE4A, LCE5A, LCE6A, LELP1, LENEP, LHX4, LINGO4, LIX1L, LMNA, LMX1A, LRRC52, LRRC71, LTAP1, LY9, LYSMD1, MAEL, MCL1, MEF2D, METTL13, METTL18, METTL25B, MEX3A, MGST3, MINDY1, MLLT11, MNDA, MPC2, MPZ, MPZL1, MR1, MROH9, MRPL24, MRPL9, MRPS14, MRPS21, MSTO1, MTMR11, MTX1, MUC1, MYOC, NAXE, NBPF10, NBPF11, NBPF12, NBPF14, NBPF15, NBPF20, NBPF8, NBPF9, NCF2, NCSTN, NDUFS2, NECTIN4, NES, NHLH1, NIBAN1, NIT1, NME7, NMNAT2, NOS1AP, NOTCH2, NPHS2, NPL, NPR1, NR1I3, NTMT2, NTRK1, NUDT17, NUDT4B, NUF2, NUP210L, OAZ3, ODR4, OLFML2B, OR10J1, OR10J5, OR10K1, OR10K2, OR10R2, OR10T2, OR10X1, OR10Z1, OR6K2, OR6K3, OR6K6, OR6N1, OR6N2, OR6P1, OR6Y1, OTUD7B, PAPPA2, PAQR6, PBX1, PBXIP1, PCP4L1, PDC, PDE4DIP, PDZK1, PEA15, PEAR1, PEX11B, PEX19, PFDN2, PGLYRP3, PGLYRP4, PI4KB, PIAS3, PIGC, PIGM, PIP5K1A, PKLR, PLA2G4A, PLEKHO1, PMF1, PMF1-BGLAP, PMVK, POGK, POGZ, POLR3C, POLR3GL, POU2F1, POU5F1B, PPIAL4A, PPIAL4C, PPIAL4D, PPIAL4E, PPIAL4G, PPOX, PRCC, PRDX6, PRG4, PRKAB2, PRPF3, PRR9, PRRC2C, PRRX1, PRUNE1, PSMB4, PSMD4, PTGS2, PYGO2, PYHIN1, QSOX1, RAB13, RAB25, RABGAP1L, RALGPS2, RASAL2, RBM8A, RC3H1, RCSD1, RFX5, RGL1, RGS16, RGS4, RGS5, RGS8, RGSL1, RHBG, RIIAD1, RIT1, RNASEL, RNF115, RNF2, RORC, RPRD2, RPS27, RPTN, RUMY2, RUMY3, RUMY4, RUSC1, RXFP4, RXRG, S100A1, S100A10, S100A11, S100A12, S100A13, S100A14, S100A16, S100A2, S100A3, S100A4, S100A5, S100A6, S100A7, S100A7A, S100A8, S100A9, SCAMP3, SCNM1, SCYL3, SDHC, SEC16B, SEC22B, SELE, SELENBP1, SELL, SELP, SEMA4A, SEMA6C, SERPINC1, SETDB1, SF3B4, SFT2D2, SH2D1B, SH2D2A, SHC1, SHCBP1L, SHE, SLAMF1, SLAMF6, SLAMF7, SLAMF8, SLAMF9, SLC19A2, SLC25A44, SLC27A3, SLC39A1, SLC50A1, SLC9C2, SMCP, SMG5, SMG7, SNAPIN, SNX27, SOAT1, SPATA46, SPRR1A, SPRR1B, SPRR2A, SPRR2B, SPRR2D, SPRR2E, SPRR2F, SPRR2G, SPRR3, SPRR4, SPTA1, SRGAP2B, SRGAP2C, SSR2, STX6, SUCO, SV2A, SWT1, SYT11, TADA1, TAGLN2, TARS2, TBX19, TCHH, TCHHL1, TDRD10, TDRD5, TDRKH, TEDDM1, TEX35, THBS3, THEM4, THEM5, TIPE2, TIPRL, TMCO1, TMEM79, TMOD4, TNFAIP8L2-SCNM1, TNFSF18, TNFSF4, TNN, TNR, TOMM40L, TOR1AIP1, TOR1AIP2, TOR3A, TPM3, TPR, TRIM46, TRMT1L, TSACC, TSEN15, TSTD1, TTC24, TUFT1, TXNIP, UAP1, UBAP2L, UBE2Q1, UBQLN4, UCK2, UFC1, UHMK1, USF1, USP21, VAMP4, VANGL2, VHLL, VPS45, VPS72, VSIG8, XCL1, XCL2, XPR1, YY1AP1, ZBTB37, ZBTB7B, ZNF648, ZNF687

Column: 12920_2021_1143_MOESM9_ESM.xlsx-KIRP-Unnamed_3
Genes (124): ADAMTS2, ARL10, ATP6V0E1, B4GALT7, BNIP1, BOD1, BTNL3, BTNL8, BTNL9, C5orf47, C5orf58, CANX, CBY3, CDHR2, CLK4, CLTB, CNOT6, COL23A1, CPEB4, CPLX2, CREBRF, DBN1, DDX41, DOCK2, DOK3, DRD1, DUSP1, EFCAB9, EIF4E1B, ERGIC1, F12, FAF2, FAM153A, FAM193B, FBXW11, FGF18, FGFR4, FLT4, FOXI1, GABRP, GFPT2, GMCL2, GPRIN1, GRK6, GRM6, HIGD2A, HK3, HNRNPAB, HNRNPH1, HRH2, INSYN2B, KCNIP1, KCNMB1, KIAA1191, LCP2, LMAN2, LTC4S, MAML1, MAPK9, MGAT1, MGAT4B, MRNIP, MSX2, MXD3, N4BP3, NEURL1B, NHP2, NKX2-5, NOP16, NPM1, NSD1, NSG2, OR2V1, OR2V2, OR2Y1, OR4F16, OR4F29, PDLIM7, PFN3, PHYKPL, PRELID1, PROP1, PRR7, RAB24, RACK1, RANBP17, RASGEF1C, RGS14, RMND5B, RNF130, RNF44, RPL26L1, RUFY1, SCGB3A1, SFXN1, SH3PXD2B, SIMC1, SLC34A1, SLIT3, SMIM23, SNCB, SPDL1, SQSTM1, STC2, STK10, TBC1D9B, THOC3, TLX3, TMED9, TRIM41, TRIM52, TRIM7, TSPAN17, UBTD2, UIMC1, UNC5A, ZFP2, ZFP62, ZNF346, ZNF354A, ZNF354B, ZNF354C, ZNF454, ZNF879

Column: 12920_2021_1143_MOESM9_ESM.xlsx-KIRP-Unnamed_4; 12920_2021_1143_MOESM9_ESM.xlsx-KIRP-Unnamed_7
Genes (339): AANAT, ABCA10, ABCA5, ABCA6, ABCA8, ABCA9, ABCC3, ACE, ACOX1, ACTG1, AFMID, AKAP1, ALYREF, AMZ2, ANAPC11, ANKFN1, ANKRD40, ANKRD40CL, APOH, APPBP2, ARHGDIA, ARL16, ARMC7, ARSG, ASPSCR1, ATP5PD, AXIN2, BAHCC1, BAIAP2, BCAS3, BIRC5, BPTF, BRIP1, BTBD17, C17orf58, C17orf67, C1QTNF1, CA10, CA4, CACNA1G, CACNG1, CACNG4, CACNG5, CANT1, CARD14, CASKIN2, CBX2, CBX4, CBX8, CCDC137, CCDC182, CCDC40, CCDC47, CCDC57, CD300A, CD300C, CD300E, CD300LB, CD300LD, CD300LF, CD7, CD79B, CDC42EP4, CDK3, CDR2L, CENPX, CEP112, CEP131, CEP295NL, CEP95, CHCT1, CHMP6, CLTC, COG1, COIL, COX11, CPSF4L, CSH1, CSH2, CSHL1, CSNK1D, CUEDC1, CYB561, CYBC1, CYGB, CYTH1, DCAF7, DCXR, DDX42, DDX5, DGKE, DHX40, DNAH17, DNAI2, DUS1L, DYNLL2, EFCAB3, EIF4A3, ENDOV, ENGASE, ENPP7, EPX, ERLN, ERN1, EVPL, EXOC7, FAAP100, FADS6, FAM20A, FASN, FBF1, FDXR, FN3K, FN3KRP, FOXJ1, FOXK2, FSCN2, FTSJ3, GAA, GALK1, GALR2, GCGR, GDPD1, GGA3, GH1, GH2, GNA13, GPR142, GPRC5C, GPS1, GRB2, GRIN2C, H3-3B, HEATR6, HELZ, HEXD, HGS, HID1, HLF, HSF5, ICAM2, IL40, INTS2, ITGB4, JMJD6, JPT1, KCNH6, KCNJ16, KCNJ2, KCTD2, KIF19, KIF2B, KPNA2, LGALS3BP, LIMD2, LLGL2, LMTK1, LPO, LRRC37A3, LRRC45, LUC7L3, MAFG, MAP2K6, MAP3K3, MBTD1, MCRIP1, MED13, METRNL, METTL23, METTL2A, MFSD11, MGAT5B, MIF4GD, MILR1, MKS1, MMD, MPO, MRC2, MRPL12, MRPL38, MRPL58, MRPS23, MRPS7, MSI2, MTMR4, MTNAP1, MXRA7, MYADML2, MYO15B, NACA2, NARF, NAT9, NDUFAF8, NHERF1, NME1, NME1-NME2, NME2, NOG, NOL11, NOTUM, NPB, NPLOC4, NPTX1, NT5C, NUP85, OGFOD3, OR4D1, OR4D2, OTOP2, OTOP3, OXLD1, P4HB, PCTP, PCYT2, PDE6G, PECAM1, PGS1, PITPNC1, POLG2, PPM1D, PPM1E, PPP1R27, PRCD, PRKAR1A, PRKCA, PRPSAP1, PRR11, PRR29, PSMC5, PSMD12, PTRH2, PVALEF, PYCR1, QRICH2, QTGAL, RAB37, RAB40B, RAC3, RAD51C, RBFOX3, RECQL5, RFNG, RGS9, RHBDF2, RNF157, RNF213, RNF43, RNFT1, RPL38, RPS6KB1, RPTOR, SAP30BP, SCN4A, SCPEP1, SDK2, SEC14L1, SECTM1, SEPTIN4, SGSH, SIRT7, SKA2, SLC16A3, SLC16A5, SLC16A6, SLC25A10, SLC25A19, SLC26A11, SLC38A10, SLC38A12, SLC39A11, SMARCD2, SMG8, SMIM5, SMURF2, SOCS3, SOX9, SPAG9, SPHK1, SRP68, SRSF1, SRSF2, SSTR2, ST6GALNAC1, ST6GALNAC2, STRADA, STXBP4, SUMO2, SUPT4H1, SYNGR2, TACO1, TANC2, TBC1D16, TBCD, TBX2, TBX4, TEN1, TEPSIN, TEX14, TEX19, TEX2, TIMP2, TK1, TLK2, TMC6, TMC8, TMEM100, TMEM235, TMEM94, TNRC6C, TOB1, TOM1L1, TRIM25, TRIM37, TRIM47, TRIM65, TSEN54, TSPAN10, TSPOAP1, TTYH2, TUBD1, UBALD2, UBE2O, UNC13D, UNK, USH1G, USP32, USP36, UTP18, UTS2R, VCF1, VEZF1, VMP1, WBP2, WDR45B, WFIKKN2, WIPI1, YPEL2, ZACN, ZNF750

Column: 12920_2021_1143_MOESM9_ESM.xlsx-KIRP-Unnamed_5
Genes (9): BEST3, CCT2, CPM, CPSF6, FRS2, LRRC10, LYZ, MDM2, YEATS4

Column: 12920_2021_1143_MOESM9_ESM.xlsx-KIRP-Unnamed_9
Genes (170): ABCC5, ABCF3, ACAP2, ACTL6A, ACTRT3, ADIPOQ, AHSG, ALG3, AP2M1, APOD, ATP11B, ATP13A3, ATP13A4, ATP13A5, B3GNT5, BCL6, BDH1, C3orf70, CAMK2N2, CCDC39, CCDC50, CEP19, CHRD, CLCN2, CLDN1, CLDN11, CLDN16, CPN2, CRYGS, DCUN1D1, DGKG, DLG1, DNAJB11, DNAJC19, DRC9, DVL3, DYNLT2B, ECE2, ECT2, EHHADH, EIF2B5, EIF4A2, EIF4G1, EIF5A2, EPHB3, ETV5, FAM131A, FAM43A, FBXO45, FETUB, FGF12, FNDC3B, FXR1, FYTTD1, GHSR, GMNC, GNB4, GOLIM4, GP5, GPR160, HES1, HRG, HTR3C, HTR3D, HTR3E, IGF2BP2, IL1RAP, KCNMB2, KCNMB3, KLHL24, KLHL6, KNG1, LAMP3, LIPH, LMLN, LPP, LRCH3, LRRC15, LRRC31, LRRC34, LRRIQ4, LSG1, MAGEF1, MAP3K13, MAP6D1, MASP1, MB21D2, MCCC1, MCF2L2, MECOM, MELTF, MFN1, MRPL47, MUC20, MUC4, MYNN, NAALADL2, NCBP2, NCBP2AS2, NCEH1, NDUFB5, NLGN1, NRROS, OPA1, OSTN, P3H2, PAK2, PARL, PCYT1A, PEX5L, PHC3, PIGX, PIGZ, PIK3CA, PLAAT1, PLD1, POLR2H, PPP1R2, PRKCI, PSMD2, PYDC2, RFC4, RNF168, RPL22L1, RPL35A, RPL39L, RTP1, RTP2, RTP4, RUBCN, SAMD7, SEC62, SENP2, SENP5, SKIL, SLC2A2, SLC51A, SLC7A14, SMCO1, SOX2, SPATA16, SST, ST6GAL1, TBCCD1, TBL1XR1, TFRC, THPO, TM4SF19, TMEM207, TMEM212, TMEM41A, TMEM44, TNFSF10, TNIK, TNK2, TP63, TPRG1, TRA2B, TTC14, UBXN7, USP13, UTS2B, VPS8, VWA5B2, WDR53, XXYLT1, YEATS2, ZDHHC19, ZMAT3, ZNF639
